Source: Rummagene, which extracts columns of genes from supplementary tables. Genes are given as human symbols even where the study used another organism, and not in the table's order.

Genes (11): CLMB COMP DNM1 DSEL ELOVL4 FABP6 MAPK12 PRR11 RTKN SERPINE2 TNK1
Column: 12935_2020_1491_MOESM2_ESM.docx-0-Gene_name; 12935_2020_1491_MOESM1_ESM.docx-0-Gene_stable_ID; 12935_2020_1491_MOESM1_ESM.docx-0-Gene_name; 12935_2020_1491_MOESM3_ESM.docx-0-Genes
Caption: Univariate Cox proportional hazard analysis was carried out in TCGA-BLCA, GSE13507, GSE3**2**  Additional file 2: Table S2. The average expression value of the selected genes in four cohorts

Paper: PMC7441568
